Paper: PMC4021704
Gene lists read by software from the paper's tables and supplementary files (Rummagene). Names were converted to human gene symbols, whatever the organism studied; row order is not kept.

Column: v1.xml-Table_I-Gene; v1.xml-Table_II-Gene
Genes (17): HTR7, HTR2C, HTR1A, HTR1E, TPH1, HTR3A, HTR1B, HTR1D, HTR2A, TPH2, HTR4, HTR2B, HTR5A, HTR3B, SLC6A4, MAOA, HTR6
